Gene lists read by software from the paper's tables and supplementary files (Rummagene). Names were converted to human gene symbols, whatever the organism studied; row order is not kept.

Genes (714): ABCA2, ABCB9, ABCC4, ABHD17B, ABHD3, ABL1, ABR, ACER3, ACKR3, ACTB, ACYP2, ADAM19, ADAMTSL3, ADCY9, ADGRB2, ADGRL4, ADK, ADO, ADPRM, ADRA2A, ADSS1, AFDN, AFF1, AGAP2, AGBL4, AGPAT4, AK4, AKAP13, AKT1, AKT3, ALOX5, AMZ1, ANGPT1, ANPEP, ANXA11, ANXA13, AP2M1, APBB2, ARAP1, ARF1, ARHGAP23, ARHGAP26, ARHGEF10L, ARHGEF3, ARID5B, ARL15, ARMH3, ARRB1, ARRDC2, ARTN, ASB2, ASCC1, ASIC2, ATG2B, ATG5, ATOH8, ATP1B3, ATP2B1, ATP8A2, ATP9A, ATXN1, ATXN7L3, AXIN1, B3GALT4, BACH2, BAG3, BCAR3, BCL3, BMF, BMPR1B, BNIPL, BPHL, BPIFB2, BRCA2, C17orf67, C1RL, C1orf122, C2CD2L, C3orf18, CAB39, CACHD1, CACNB4, CALCR, CAMK1D, CAMTA1, CAPN15, CAPZB, CARF, CASP10, CASP7, CAST, CBX5, CC2D1B, CCDC171, CCDC85C, CCDC88C, CCM2, CCND3, CD79A, CDC14B, CDC20B, CDC25A, CDC42SE2, CDH23, CDK19, CDK6, CDKAL1, CELF1, CELF2, CELF4, CELSR1, CENPB, CEP250, CERK, CHD5, CHKA, CHMP4B, CHRD, CHST12, CHST14, CIC, CIRBP, CLDND1, CLEC20A, CLEC3B, CLIC4, CLIC5, CMTM3, CNBD1, CNOT3, CNR2, CNTN2, CNTN5, CNTNAP2, COG5, COL28A1, COMMD1, CPAMD8, CPED1, CPNE3, CPOX, CPT1A, CPXM1, CREG1, CREM, CROCC, CRTC2, CSF3, CST3, CTDSP1, CTF1, CTSZ, CTTNBP2, CUTA, CUX1, CUX2, CYTH1, DAB1, DAZAP2, DDHD1, DDR2, DEXI, DGKA, DGKZ, DIPK1A, DIS3L2, DLG4, DMTN, DNAH2, DNMT3A, DOCK4, DSCAML1, DYNLL1, DZIP1L, ECEL1, EDARADD, EDEM2, EEIG1, EIPR1, ELF1, ELL2, ELN, EML6, ENTR1, EPB41L3, ERN1, ETS2, ETV6, EVC, EVC2, EXOC2, EXOC6B, F2RL3, FAAP20, FAM114A1, FAM174B, FAM222B, FAM53C, FAM9B, FBXO16, FCMR, FER, FGD3, FGF18, FKBP5, FOXA3, FOXRED2, FSIP1, FURIN, FXYD2, GAB2, GALK1, GALNT17, GALNT2, GALNTL6, GANC, GATA3, GATAD2A, GCA, GCSAML, GDF11, GFI1, GINS1, GIT2, GLT8D1, GMPR, GNA12, GNAO1, GNB1, GNG7, GNGT2, GPANK1, GPR132, GPR39, GRB10, GRHL1, GRIK3, GRIK5, GRK2, GRK5, GSE1, GUCD1, HAUS1, HDAC4, HDAC9, HDGF, HECTD4, HHAT, HIC1, HIVEP3, HMGA2, HNRNPUL1, HPS4, HS6ST1, HTRA2, HTT, HUS1, HYAL1, IFI35, IFT122, IGF2BP2, IGF2BP3, IL21R, IL6R, IMMP2L, IMPDH1, IMPG2, IP6K1, IRF2BP1, IRS2, ITGAL, ITPK1, JAML, JARID2, JAZF1, JMJD8, KAT6B, KATNIP, KAZALD1, KCNJ11, KCNQ1, KCTD21, KDM1B, KDM2A, KDM2B, KDM5B, KIAA1549L, KIF26B, KIF5C, KLF13, KLF16, KLF2, KLHDC8B, KLHL21, KLHL8, KMT2D, KMT5A, LARGE1, LARP4B, LEF1, LGR6, LHFPL2, LMNA, LMO2, LMTK1, LMTK2, LNX2, LOC112694756, LRIG3, LRMDA, LRP12, LRP5, LRRC15, LRRC23, LRRC32, LRRC3C, LRRC75A, LRRFIP2, LRWD1, LTBR, LYN, LYSMD2, MACF1, MACROD1, MAMSTR, MAN1A1, MAN2A2, MANSC1, MAPK7, MARCHF6, MAST3, MBNL1, MBP, MCM7, MCRIP2, MDM4, ME3, MED22, MEIS1, MEN1, MEX3B, MGAT3, MGAT5, MICAL3, MIDEAS, MLLT1, MLLT10, MLPH, MOB3A, MPC2, MPRIP, MSANTD3, MTHFR, MTRFR, MTSS1, MYH9, MYO18A, MYO6, MYO7B, MYO9B, MYOM1, NAA38, NAB2, NAP1L4, NCAM2, NCAPG, NCAPH, NCEH1, NCK2, NCLN, NDUFC1, NDUFS5, NEK6, NF2, NFATC4, NFE2L2, NFIA, NFIB, NFIC, NHERF1, NHERF2, NIBAN2, NIPAL4, NISCH, NOS1AP, NPM2, NR1H3, NR2C2, NR2E3, NR5A2, NRG2, NRM, NRP2, NRXN1, NSD3, NSMCE1, NT5C2, NTPCR, NUDT4, NUMA1, OBSCN, OCA2, ODAD1, OPCML, ORAI1, OSBPL5, OTULIN, P2RX4, PACS1, PACSIN2, PAFAH2, PAK4, PALD1, PALS1, PAM, PANX1, PARD3, PARP15, PATJ, PBX1, PBX2, PBX3, PCSK2, PDE1C, PDE4D, PDLIM4, PDZD2, PECAM1, PELI3, PEX14, PFKFB2, PHACTR1, PHF19, PHF20, PHGDH, PHIP, PHLPP1, PIK3AP1, PIK3CD, PIK3R1, PIP4K2A, PKIG, PLCE1, PLCH1, PLD2, PLEC, PLEKHF1, PLEKHG4, PLEKHG4B, PLOD2, PLPPR3, PLXNA4, PMVK, PODXL, POLH, POLK, POR, PPARD, PPDPFL, PPP1R10, PPP1R14C, PPP1R15A, PPP1R3E, PPP1R9A, PPP2R5C, PRDM15, PRDM16, PRKAB2, PRKAG2, PRKAR1B, PRKCA, PRKN, PRMT3, PRRC2A, PRRC2B, PRRT1, PRRT3, PRSS23, PSD, PSD4, PTAFR, PTBP1, PTBP3, PTK2, PTP4A3, PTPN5, PTPN7, PTPRF, PTPRJ, PTPRN2, PTPRO, PXDN, PYCARD, RAB27A, RAB34, RABGAP1L, RAD51B, RALY, RANBP3, RAP1GAP, RAP1GAP2, RAPGEF1, RARA, RARG, RASAL2, RASGEF1B, RASGEF1C, RASGRF1, RASSF4, RB1, RBM26, RBMS1, RCAN2, RCBTB2, RECQL5, RFNG, RFXAP, RGS10, RGS12, RHBDL3, RHOU, RIN3, RNASEH2A, RNASEH2B, RNASEK, RNF167, RNF212B, RNF220, RNF44, RORB, RPL35, RPP25, RPS18, RPS8, RREB1, RSAD2, RSBN1, RSPH4A, RTKN2, RUBCN, RUSC1, RXRB, RYBP, SCN4B, SEC14L1, SEMA7A, SEPTIN11, SEPTIN9, SETD1B, SETD3, SEZ6L, SFI1, SFXN3, SGCZ, SH2B1, SH2B2, SH2D2A, SHANK3, SHISA5, SIGIRR, SIL1, SINHCAF, SKAP2, SKI, SLAMF7, SLC1A5, SLC23A2, SLC24A3, SLC25A22, SLC25A23, SLC29A1, SLC37A1, SLC39A5, SLC3A2, SLC43A1, SLC43A3, SLC4A8, SLC52A2, SLC66A2, SLC7A11, SLCO3A1, SMAD3, SMAD6, SMIM3, SMTNL2, SNAPC2, SORBS1, SORBS2, SORL1, SP110, SPATA16, SPI1, SPSB1, SPTB, SPTBN1, SPTBN5, SRGAP1, ST3GAL4, STK11IP, STK40, STRADB, STX1A, STX2, STXBP5, STYXL2, SUGCT, SUSD1, SUSD6, SYNDIG1, SYNE2, SYT16, TACC1, TAOK2, TBC1D10A, TBC1D16, TBL1XR1, TBR1, TCTA, TEPSIN, TERT, TFEB, THBS1, THRA, TIAM1, TIGD5, TM7SF2, TMCC2, TMEM123, TMEM132D, TMEM184B, TMEM43, TMEM51, TMEM63B, TNFRSF19, TNRC18, TNS3, TNS4, TOM1L1, TOP1, TPD52, TPK1, TPRA1, TPST1, TRAPPC14, TRAPPC3, TRAPPC9, TRIM14, TRIM25, TRIM69, TRIO, TRIP6, TRPM3, TRPM5, TRPS1, TSHR, TSPAN18, TTC33, TUBB, TUBB4B, TWF2, UBE2E1, UBTD1, UGDH, UNC45A, USP28, USP35, UST, UVRAG, UXS1, VAMP8, VARS1, VDR, VGLL4, VPS26B, VPS28, VRK3, WARS2, WBP1L, WDFY3, WDR20, WDR72, WIZ, WNK1, WRAP73, WWC3, WWTR1, XKR5, XXYLT1, XYLT1, YPEL2, YTHDF2, ZBED4, ZC3H12A, ZC3H3, ZFAND5, ZFHX3, ZFYVE21, ZHX3, ZMIZ1, ZMYND11, ZMYND8, ZNF335, ZNF385D, ZNF407, ZNF48, ZNF487, ZNF507, ZNF521, ZNF736, ZNF740, ZNF827, ZNRF1, ZNRF2, ZSCAN22
Column: 42003_2026_10454_MOESM3_ESM.xlsx-SupplementalData2-GENCODEv47_Gene_Name

Genes (255): ABHD14B, ADCY9, AK4, AKT3, ANPEP, ANXA11, ANXA13, APOLD1, ARFGEF3, ARHGEF10L, ARID5B, ARL15, ARRB1, ARTN, ASS1, ATF6, ATOH8, ATP8A2, ATP9A, ATXN1, BBC3, BCL3, BOP1, BPIFB2, CAMTA1, CAPZB, CASP7, CAST, CBX5, CC2D1B, CDC14B, CDKAL1, CELF1, CHMP4B, CHST3, CIRBP, CLDND1, CLEC3B, CNR2, CNTN5, CNTNAP2, COL26A1, COL28A1, CPAMD8, CPOX, CPT1A, CPXM1, CROCC, CST3, CSTPP1, CTTNBP2, DAB1, DGKA, DIP2B, DMTN, DOCK4, DZIP1L, EGLN3, EIF4G3, ELF4, ELK3, EPB41L3, ERN1, ETS2, EXOC2, F2RL3, FAM222B, FBXL18, FGF18, FKBP5, FXYD2, GALNTL6, GATA3, GCA, GDF11, GFI1, GLT8D1, GNA12, GNAO1, GPANK1, GRAMD1A, GRHL2, GRIK5, GRIN2B, GUCD1, HAP1, HIC1, HIVEP3, HMGA2, HTT, IMMP2L, IMPG2, IQGAP2, IRF2BP1, IRS2, ITGAL, ITGAM, ITPK1, JARID2, JMJD8, KCNQ1, KIAA1671, KLF13, KLHDC8B, KLHL21, KMT5A, LGALS1, LGR6, LHFPL2, LMO2, LMTK1, LNX2, LOC112694756, LRBA, LRIG3, LRMDA, LRP5, LRRC32, LRRC4C, MAN1C1, MAP3K13, MBNL1, MDM4, MFN2, MIDEAS, MOB3A, MTSS1, MYH9, MYO1E, NAA38, NCK2, NEK6, NFASC, NFIB, NHERF1, NOS1AP, NR5A2, NRG2, NRM, NRXN1, NUP43, OTULIN, PALD1, PBX1, PBX3, PDZD2, PECAM1, PFKFB3, PHF19, PIK3AP1, PIK3R5, PLCE1, PLCH1, PLEC, PLEKHG2, PLEKHG4, PLOD2, PLXNB2, POLK, PPP1R15A, PREX1, PRKCA, PRKD3, PRMT1, PRRC2B, PRSS23, PRSS36, PTBP3, PTK2, PTP4A3, PTPRJ, RAB8B, RABGAP1L, RAPGEF1, RARA, RARG, RARRES2, RB1, RCBTB2, RECQL5, RHBDL3, RIN3, RMI2, RSBN1, RYBP, SEMA7A, SEPTIN11, SEPTIN9, SFXN3, SH2B1, SH2D3C, SIL1, SIN3A, SINHCAF, SLAMF7, SLC12A9, SLC17A9, SLC1A5, SLC23A2, SLC24A3, SLC66A2, SLCO3A1, SMAD3, SMAD6, SMAP2, SMIM3, SMOC1, SMYD3, SNAPC2, SOCS3, SORBS1, SORBS2, SPSB1, SPTB, ST3GAL4, STAB1, STRN4, SYNE2, TERT, THBS1, THRA, TM7SF2, TMEM123, TMEM131L, TMEM132D, TMEM26, TMEM43, TMEM51, TMPRSS3, TNS3, TPI1, TPK1, TPST1, TRAF3, TRPM3, UBASH3B, UTP23, VARS1, WBP1L, WIZ, WWC3, XKR5, XXYLT1, XYLT1, ZBED4, ZC3H3, ZMIZ1, ZMYND8, ZNF385D, ZNF488, ZNF578, ZNF736, ZNRF1, ZNRF2, ZSCAN22
Column: 42003_2026_10454_MOESM3_ESM.xlsx-SupplementalData4-GENCODEv47_Gene_Name

Genes (39): ABCD1, ARHGAP6, ARSD, ATP2B3, ATRX, BCOR, CASK, CD40LG, DNASE1L1, ELF4, FAM9B, FHL1, G6PD, GAB3, GEMIN8, HEPH, IDH3G, IL1RAPL2, MAP7D2, MECP2, MED12, NHSL2, OFD1, PGK1, PIM2, PLXNB3, PRKX, RPL10, SEPTIN6, SH3KBP1, SHROOM2, SLC9A7, TAFAZZIN, TSC22D3, UBA1, USP51, VSIG4, WDR44, WWC3
Column: 42003_2026_10454_MOESM3_ESM.xlsx-SupplementalData5-GENCODEv47_Gene_Name

Genes (256): ABLIM2, ABR, ACAD8, ADAMTS2, ADARB2, AGTR1, AHDC1, AIG1, AJAP1, ALAD, ALPL, ANKFN1, APCDD1, ARHGAP9, ARHGEF10L, ARHGEF19, ARID2, ARID5B, ARRDC2, ARSB, ASB13, ASPG, ATAD1, ATP11A, ATP2B3, B4GALNT1, BAP1, BCAR1, BIN1, BSG, CACNA1H, CAMTA1, CAPZB, CAST, CCDC57, CCND3, CD69, CDH13, CDH17, CDH2, CDK20, CDYL, CENPI, CEP72, CFAP74, CHST12, CLCN7, CNPY1, CNTNAP2, CPAMD8, CPOX, CRAMP1, CRB1, CREBL2, CSMD1, CTNNBL1, CUL1, CUTC, DDAH2, DIP2C, DLGAP2, DLX4, DNAAF5, DNAH5, DNMT1, DPYSL5, ERMAP, ESX1, ETV5, EZR, F2RL3, FAM194C, FBXO34, FEZ1, FGF13, FHL1, FMNL1, FN1, FOXN3, FTH1, FZR1, GARS1, GATA4, GFI1, GHRHR, GIP, GLIS3, GNA12, GOLGA3, GPR37, GRIK2, GRIK5, H4C1, HCRTR1, HECTD4, HECW1, HMG20A, HSF1, HUS1, IGBP1, IGSF9B, IMMP2L, ING5, ITGA3, ITM2C, JPH2, KATNAL2, KCNAB2, KCNG2, KIAA0513, KIRREL3, KLF13, KLHDC4, KLHDC7A, KNDC1, KNSTRN, KNTC1, KSR2, LACTBL1, LHX1, LIMCH1, LMX1B, LNP1, LRP1B, LRRFIP1, LYRM4, MACF1, MACROD2, MAGI2, MARCHF10, MAS1, MASP2, MGAT5B, MKNK1, MKX, MPP1, MTMR7, MYCBPAP, MYH10, MYH14, NALF1, NELL1, NEURL3, NFIB, NFKBIB, NKIRAS2, NMI, NOP14, NOXA1, NRG1, NRTN, NSD2, NTM, NTNG2, OSTM1, OXTR, PANX3, PCDH19, PDE4A, PDZRN4, PIBF1, PITPNC1, PKIG, PLCH2, PLXNB2, POMC, PPP1R13L, PPP1R18, PPP1R26, PRKAR1B, PRRC2B, PSMB9, PTGFRN, PTPRN2, RAB40B, RAB40C, RAB7A, RALBP1, RARB, RASL10B, RBFOX3, RECQL5, RGS12, ROBO3, RORA, RPRD1B, RPTOR, RREB1, RTN1, RYR3, SAMM50, SAP30BP, SBNO2, SCNN1D, SEMA4C, SERPINB6, SGSM2, SH3BP4, SH3BP5, SH3GLB1, SIM1, SLC11A1, SLC19A1, SLC68A1, SLC6A3, SLC7A11, SLC9A4, SLIT1, SMOC2, SNN, SNX29, SORBS1, SORBS2, SORCS2, SPATC1L, SPIRE2, ST18, SUMF2, SWT1, SYN2, TBC1D9B, TBX4, TENM3, THEMIS2, TMEM273, TNFAIP2, TNFRSF1A, TNFRSF25, TNNT3, TPK1, TRMT44, TRPM5, TTBK1, TTC7A, UBE2O, UBXN11, UNC79, UST, VAC14, VPS53, VWA3B, WASF1, WDR55, WDR86, WFDC1, WHRN, WNT3A, WRAP53, WRAP73, XYLT1, ZC3H14, ZC3H7B, ZIC4, ZMIZ1, ZNF385D, ZNF530
Column: 42003_2026_10454_MOESM3_ESM.xlsx-SupplementalData8-GENCODEv47_Gene_Name

Genes (79): ADAMTS16, ADGRD1, AGXT2, AMMECR1, AR, ARMH3, BNC2, BRINP2, C1orf174, CAMK2B, CCDC172, CHST8, CNTNAP2, CORO2B, DACH2, DIAPH3, EED, EOMES, ERCC1, EXOC3L4, F2RL3, FAM219B, FGF14, FOXA2, GATA3, GLT1D1, GP5, GRHL3, GRM2, IDI1, IL17D, ITIH5, KSR2, LMF1, MAPKAPK5, MEGF6, MTERF2, MUL1, MYO15A, NCCRP1, NFIB, NLRP3, NOP56, NR4A1, OSR2, PAF1, PANX3, PDE10A, PDE8B, PLEKHB1, PLEKHF2, PNLDC1, PPP2R2C, PTPRD, PTPRU, RALY, RBFOX3, RCC2, RMI2, RYR3, SHH, SLC34A2, SPTBN4, SRPK1, SSC5D, TAF7L, TEX28, TMEM132E, TRIM33, TRPM5, TTC31, TUBE1, UST, VARS1, VPS16, WT1, ZCCHC12, ZFYVE28, ZIC3
Column: 42003_2026_10454_MOESM3_ESM.xlsx-SupplementalData9-GENCODEv47_Gene_Name

Genes (207): ABCA13, ABCG4, ADA2, ADARB2, ADCY9, ADGRB1, ADGRL4, ADPRHL1, AGO2, AIRE, AJAP1, AKT1, ALG5, ANKRD13D, ANKRD27, AOPEP, ARHGAP6, ASAP1, ATL3, ATP5MC3, BCL6, BTBD2, C4orf50, CACNG2, CASZ1, CCDC17, CCDC7, CCNL2, CDH11, CERS3, CFAP100, CHID1, CLEC3B, CNTNAP2, COMMD6, CRTAC1, CSMD3, DCAF12L1, DCHS2, DDAH1, DDR1, DENND2B, DENND3, DGKA, DHX37, DIRAS1, DOCK2, DOK6, DPF3, DUOXA2, EPB41L4B, EPHA1, EYA4, F2RL3, FAM9C, FBXL7, FBXO8, FHL2, FIBCD1, FOXC2, FRMPD4, FSCN3, GALNT9, GNAI3, GNL3, GPT, GRB10, GREB1, GRIK5, GRIN2C, GRM4, HOXB13, HOXC4, HTR1D, HYCC1, IGF1R, IGSF9, IMMP2L, INAVA, INTS1, ITGAX, KIF5B, KLHDC4, LHPP, LMX1B, LOC122539214, LOC124903317, LRMDA, LRP1, MAEA, MAST1, MBNL2, MCC, MPL, MRGPRF, MRPL21, MRPL49, MRPS21, MYCN, MYL2, MYL5, NAV2, NDUFS8, NLK, NMUR1, NOD2, NOS1, NOS2, NPAS3, NRXN3, NT5C2, NTF3, OBSCN, OR1F1, PAGE1, PAK3, PATL2, PAX2, PAX9, PCDH9, PCSK2, PDZD4, PELP1, PHKB, PIERCE1, PLCH2, PLLP, PLRG1, PLXNB2, PODXL, POLA1, PRKAR1B, PRRT1, PRRT1B, PSMD5, PTPRN2, QSOX1, RAB7A, RARG, RASGEF1C, RECQL5, RIMBP2, RNASEH2A, RPS6KA3, SDK1, SEC14L5, SEC24D, SEMA6B, SEPTIN10, SEZ6L2, SH3BP5, SIX1, SLC12A5, SLC4A8, SLC6A18, SLC6A3, SLC7A11, SLC9A3, SMARCA1, SMOC2, SNTG2, SORCS2, SOX18, SP6, SSR1, ST6GAL2, SUPT7L, SVOPL, SYNGAP1, SYNJ2BP-COX16, SZRD1, TACR1, TATDN2, TBCD, TCF20, TECPR1, TECPR2, TFAP2B, THADA, TLE3, TMPRSS9, TNNT3, TNXB, TPK1, TRIM26, TRIM27, TRPM3, TRPM5, TSC2, TSEN34, TSPAN4, TSPEAR, TSPYL5, TSR1, TTC7B, UGT1A8, VPS13A, VPS53, WNT5A, ZC2HC1C, ZDHHC7, ZFYVE21, ZMIZ1, ZNF385D, ZNF618, ZNF644, ZNF76
Column: 42003_2026_10454_MOESM3_ESM.xlsx-SupplementalData10-GENCODEv47_Gene_Name

Paper: PMC13590591
